Gene lists read by software from the paper's tables and supplementary files (Rummagene). Names were converted to human gene symbols, whatever the organism studied; row order is not kept.

Genes (1932): LST1, CSK, ACSL5, MMAA, UBR2, ENSA, NOP2, STX10, G6PD, IPO9, LMAN2, DDX18, NELFE, POLR2L, ATP6V0A1, XAB2, EBNA1BP2, BCAP31, OPA1, PSMD7, DTNA, STMN1, NUP54, MAPK3, UBL4A, NKAP, KYAT3, PUS7, NOP14, TOP2B, GNL1, COPS5, ADA2, MTA2, MVP, COMT, STRAP, MCCC1, MYCBP, LARP1, CPNE3, SNX15, HSPA5, SACM1L, SMAP1, CMPK2, GCC2, CENPU, LPP, UFL1, UTP6, SFXN3, CLIP1, P2RX4, STIM2, AHSG, ESYT2, KTI12, PBDC1, SPTBN1, ADK, SCP2, BNIP2, CELF1, TOMM20, UBE2Z, PALD1, CUL2, EIF3E, GPD2, TRIP4, PREP, TECR, KDM3B, UPF1, TAOK1, AGO2, PTGR1, DCPS, DERA, LYN, ARMC8, GTPBP4, PSME1, ARPC4, AP3S1, CD38, PARVB, PPM1B, CASP9, SEC62, WDR11, ROCK2, CDC42BPB, PIN4, UBXN4, EFHD2, ARL8B, PRPF19, EIF3I, SMARCB1, ATXN2, CHP1, TIMM8B, OXSR1, CHTOP, PNKP, ATOX1, BICD2, GRB2, DR1, EEA1, DKC1, RENBP, GMPPB, FXR1, VPS18, KDM4B, DCTN2, PCM1, SURF4, TIPRL, DFFA, MTCL1, GDAP2, GSTK1, RAB32, TRIP6, KTN1, ITPK1, RINT1, DCK, CLPB, BAZ1B, ARRB1, IDH3A, ZC3H4, IKBIP, VPS8, NFS1, SNX1, MX1, BUD31, IKZF1, SCFD1, WDR36, CISD1, INTS7, STRN, PACS1, DHX9, RRAGA, VAMP7, RIC8A, HEXB, DSN1, NENF, RPTOR, COPA, PUDP, DDX21, VPS11, ECI1, ACTN1, SUN2, NUDT5, ACOX1, HUWE1, PTPRC, DPM1, CETN2, BLNK, BTF3, RHOT1, PDIA6, RAB43, UBE3C, FKBP3, PRDX5, HLA-DRB5, EXOC2, SSRP1, RNPS1, RGS14, CNPY3, SETD3, NUP43, SIK3, FGD4, FIS1, P4HA1, LYST, CDK5, PA2G4, UBE2F, OGFR, ACY1, ATP5PF, TMX1, ALDOA, WBP11, PLPBP, PCBP1, AOAH, CPSF2, GMFB, PAXX, GCC1, SLIRP, CTBP2, EXOC3, HMOX1, ASCC3, PDP1, PCF11, AHCTF1, NOP9, PDE12, VDAC2, VAV1, PPIF, CTSA, PTBP2, AP2A2, UQCRC1, RGS10, CRK, NCKAP1, FKBP5, IPO4, ANXA7, RDH11, GBF1, PCNP, DPY30, SCO1, PGM2, MAP1S, GSTO1, PALM2AKAP2, DAD1, TACC1, PFDN6, CHMP3, CD9, DCTN1, ABCE1, THOC1, FBXO7, ITSN2, H1-0, NASP, TXNRD1, VWA8, ABCD2, CSDE1, SNX6, TIMM44, LETM1, PPM1A, AP5S1, LASP1, STAT3, CBL, LPXN, CSNK2B, SAR1A, UBE3A, BCAS3, UCHL5, STING1, RAP1GDS1, NUP98, SYVN1, BANF1, LSM3, CD1A, DIS3, FAF2, WDR82, PEF1, STK4, NUB1, MGST2, RPAP3, EPS15, RAB5A, IKBKG, TPM1, PGM3, PELP1, KDM1A, RBP2, HMGB1, DOCK8, PAK2, DDX50, NEDD8, PDCD5, BIN1, PAK1, CNOT1, MCM6, MIA3, UGDH, GPSM3, SCN2A, NOP10, SRPRB, DDX41, CKAP5, EMC2, STX8, TPR, PDIA4, GLIPR2, DCTN3, RAB14, HOOK3, TXNIP, PHB1, HADHA, SRSF3, SVIL, VAPA, SIDT2, UBR4, FCHO2, EIF3A, XPO4, CD151, CD44, HIBCH, NBAS, BRK1, MAVS, AQR, DCXR, RAP1A, XRN2, MTMR9, ACLY, GAS7, ABCD3, FRG1, OSGEP, NUDT4, SLC44A1, PTGFRN, MGST1, RALB, KRT82, CYCS, MLST8, HNRNPD, DTX3L, RBM47, ILK, GBP5, ADH5, STAM2, DPP9, IKBKB, POLDIP3, PMVK, COPZ1, AGO1, RIN3, GGA3, U2AF1, VAV2, AGFG1, COQ8A, SET, APOBR, SMC3, MKNK1, ZZEF1, PDIA3, TDRKH, TXLNA, P4HB, S100A6, TAP2, CHKB, ACSL4, ACSF2, ELP1, RBCK1, FLNB, NSDHL, APOL2, GNAI2, WDR48, PHPT1, MORC3, MMRN1, STAM, GTF2I, NAT10, AMPD3, RBM17, UCHL1, PSME3, LRRK1, NPM1, AP1M1, ATG7, N4BP1, LMAN1, SERPINF1, STX3, PNPT1, GCN1, OLA1, CBR3, GGPS1, ERP44, MGAT1, PTH2, DDI2, SMC1A, XRCC5, HK3, MAP4, DDX6, SBDS, GLRX3, ALCAM, HDHD2, ISOC2, PSMD9, ITPA, MROH1, LCP2, UBQLN2, SLTM, UFC1, CNDP2, CARD9, MTCH2, GNA13, SCLY, MOGS, NFKB1, MAGT1, DDX3Y, ABCF1, PURA, BZW2, TMED9, OSTF1, MYL6, SNRPD1, COPB2, ACE, USO1, SNX5, NFX1, FUBP3, ADCY7, IFI30, VPS41, IWS1, WDR1, CYP21A2, ADAR, CPSF6, ALDH18A1, ARCN1, AP3B1, UBE2I, BPNT1, PGK1, ACOX3, TMF1, TPM3, MED15, FLOT2, TOR1A, ABI1, STX5, VPS45, STUB1, CD276, PTK2B, RRBP1, RALYL, TAOK3, FLOT1, SETD7, MRI1, LUZP1, CASP7, RAN, SASH3, DRG2, RHOT2, DECR1, ESPNL, CASP6, ALDH2, CCM2, HNRNPR, ESYT1, RAB8B, NAA15, PTPA, CLPX, C6orf58, TJP2, HSD17B10, RAD21, REL, PARP1, KCTD5, LIMS1, BCCIP, TBCD, TMUB1, PLCB2, IPO5, RIGI, TOR3A, ADD1, AIFM1, PIN1, NISCH, STT3A, TOMM22, ISG15, PBRM1, ANXA5, SNX12, RNF31, CASP4, ALDOC, NIT1, CROCC, CEBPZ, HMGCL, MMS19, DHX29, RRP8, USP9X, MGMT, PPP1R12A, COPE, CLPP, EVL, RAB31, ADAP2, TLR8, SIPA1, RAC1, LIMK1, PPIH, COPS6, PADI2, GLOD4, SHOC2, PAIP1, FUS, ATG2A, ALG12, WDR7, CAMLG, GYS1, RBM28, INTS13, SNX8, GLTP, RAB44, PRRC1, MX2, SPRY4, HDAC2, MYO1E, OCRL, MRC1, ATXN10, APMAP, FOCAD, ADNP, GP9, GCDH, RTCB, INTS10, EXOC7, DHX15, SNX4, SLC30A1, GRN, OXSM, CD180, TWF2, STT3B, SNX3, DOCK7, FLI1, HTR5A, PSMD8, ERH, MAT2B, CAB39, SF3A1, XPO5, CDC37, LRCH1, CSTF1, EXOC5, FLNA, ERO1A, HLA-DPB1, APEH, TIAM1, PHB2, MYH9, LAT2, GATM, COPS4, TPM2, ADPGK, NFKBIE, VPS35, SMAP2, NUTF2, TRIM4, NEMF, AHR, SCYL1, COG3, WDFY4, ACTB, TIGAR, ITIH2, TNIP2, OAS2, DCAF5, ACSL1, PHGDH, IPO7, USF1, MNDA, FYB1, ATXN3, CASP8, PRPS2, GAA, MPI, PPM1F, GAK, GPNMB, CHUK, DIDO1, U2AF2, ERP29, HTT, SKP1, MYO1C, MRE11, HLA-DMA, TSR1, CCZ1B, KIF5B, PRDX1, UBA5, GFM1, CHEK2, AIMP1, RBM22, ARF5, RRP1B, PDS5A, SAE1, REEP4, GPD1L, PTMS, EIF3M, FRYL, TOMM40, SNX29, MFN2, SPART, OARD1, CDC5L, CYB5B, SFXN1, FKBP4, RRP12, WDR33, CPNE2, PLEC, PCNA, COQ9, FAF1, RBM5, DCTN5, ACBD3, PRDX4, ATG3, C2CD5, ADAP1, PFDN5, NUBP2, SKIC3, TPT1, NCF2, PFDN1, HM13, DDX47, SYAP1, NPLOC4, RBM39, THOC7, TOR1B, BAX, IL18, MTX2, EIF3J, RUFY1, CUTA, ACAP1, PABPC4, NME2, GGCT, PLEK, AGK, BPI, HCK, KHSRP, DDX23, RBM33, BMP2K, AP1S2, SLFN5, UBR5, BROX, COX5A, VPS4A, AHSA1, TMED4, PPP5C, F13A1, ILF2, RAB8A, RBM26, MYO1G, NUBP1, MON2, MT-CYB, DNM1L, RCC1, FCER2, EMD, CHMP5, MAP1A, WDR37, OVCA2, EDC4, ARPC2, TMPPE, PCCB, GATD3, TSFM, MGLL, GPX1, NEK7, SGPL1, CSE1L, EXOC4, FDX1, ARL2, LY75, MTMR3, MTMR6, CTR9, WIZ, CCS, IDE, PSME2, FUBP1, DCP1A, UBA6, LIMD2, ACSF3, TPP1, GNAI3, XRCC6, MYH11, COG6, DDX20, AAAS, CHID1, LMNB2, SULF2, RRAGC, IFIT2, TPD52L2, SYK, TMX3, TES, SPECC1, TFRC, RFTN1, S100P, ETFA, TAP1, PRKDC, NIT2, MLEC, OTUD4, UTP18, PIGS, PI4KA, PFDN4, TIMM50, CBX1, ASCC2, UBA3, UMPS, EIF3H, CTBP1, COPS7B, UBE2N, UBTF, SNX2, TPMT, DAPK3, NDRG3, ASPH, PTPRJ, HLA-DPA1, SART3, ABL2, ZPR1, STX4, PRPS1, GNS, FASTKD4, POLR2C, ATP5PD, STAB1, RILP, RTF1, DHRS2, AVL9, CCR1, KLC1, ACTN2, LDHB, NRDC, WNK1, BAP1, TRABD, SCRN1, ACOT9, ITPR1, STX12, TAMM41, FXR2, GSX1, NAAA, AKT1, AP3D1, FLII, MYOF, OTUB1, ANXA11, ELOB, PDCD6, ENY2, FCN1, AP3M1, PPP6R3, ARHGAP45, WDR13, TRAF1, ERMP1, RAB18, DMAC2L, UBE2O, LSM1, DOCK1, DPP3, MYD88, GNL3, TTC1, PRG4, PMM2, TEP1, LBR, STAT6, COQ6, GPRIN3, SGPP1, EXOC1, BDH1, FNTA, NME1, COQ5, GIT2, ARFGEF2, RBM3, WDFY1, AP2M1, GATB, ACBD5, IGBP1, PECAM1, SRP14, PUF60, AP1G1, TDRD7, WDR44, PPME1, MCM2, CORO7, APOE, ATP5ME, SLK, SF3B5, PMPCB, SDHA, ITPRID2, DNMT1, AP2S1, AFP, PPIL1, CALU, TGM2, DCD, FN1, CPSF7, COG7, HERC4, SRP72, BCR, CNBP, CUL1, PARK7, IFIT1, IFIH1, P3H1, AP2B1, NKRF, PKN1, CPT2, ARPIN, VPS51, CMC2, LSP1, CD209, MYO1F, TWF1, MECP2, PEX19, CD47, DCTN4, DPP7, DGKA, SRSF1, OSBP, DHX16, TRPV2, TSNAX, AKAP9, TERF2, LBP, MYDGF, HYOU1, FRMD8, RAB9A, ELMO2, HEBP1, MICOS13, MT-ATP8, RAB4A, EIF3F, GPX4, TUFM, ALDH5A1, KYNU, C1QBP, SND1, BZW1, MT-CO2, NIPBL, STX11, PPM1G, NUDT16L1, TBK1, UBFD1, TTC7A, YKT6, SMU1, CHMP7, DDB1, HNMT, ARMC6, TTC9C, PPT1, CARF, IVNS1ABP, PURB, BCAS2, AGPS, PHF5A, TPP2, ETHE1, SKIC2, DEK, DDX1, HDAC6, ASH2L, BRCC3, B3GALT4, MCAT, NRF1, MESD, STK38, GAR1, EIF3K, HPS5, COA6, CBX5, QPCTL, MTPN, CD4, PTBP1, RBM14, GSTT1, NUP35, NCBP1, F11R, SF3B1, OAT, VAC14, SRP54, DHX36, HPRT1, SOAT1, NCOA5, PGM1, TXNL1, ETFB, FGD2, TBCA, CTDP1, ELP2, SKIC8, SCRIB, ISYNA1, TRIM28, CRKL, ASAH1, CCAR1, PRTN3, BABAM2, IFIT3, RBBP9, HPS3, PREB, TBCK, APEX1, REEP5, PRDX6, PRG3, ACADS, SSU72, EP400, WIPF1, LSM4, PSPC1, GGA2, NOL6, SPAG9, MTCH1, NELFA, TPRKB, LZIC, SLC26A3, HAGH, EIF3G, PLIN3, AP1B1, NT5C, TXNRD2, GATD1, TUT7, ZFR, CCT6A, COPG2, HDAC1, MYO5A, STK26, CHMP6, VDAC3, ELF1, EMC7, PPIA, ABCF3, SUPV3L1, ARL8A, DHRS7, POP1, PPIB, USE1, FERMT3, HNRNPK, RIN1, MGST3, BASP1, BLVRB, DUS3L, TAF10, THOP1, ACSL3, SRSF4, SYNE3, ABCB7, BIRC6, RSRC2, GALM, TMED7, TAPBP, SPAG1, UBR1, PNPO, MMAB, BTAF1, CMC1, TMED5, COG2, IMPA1, ETV6, UBA7, CPT1A, BRAP, CLN5, THEM6, RAB4B, HCLS1, TPM4, PABPC1, HACD3, NDC1, XPO7, VPS26C, TRNT1, PLOD3, XPOT, CAP1, PPP4R1, IL1B, CD81, UCHL3, INPPL1, CNOT9, ATP6V1F, ARL1, DMXL2, FSCN1, UQCRC2, CUL5, SYNRG, EIF3L, PPP1CB, PRPF31, RAB10, CR1, MTM1, GNE, CD36, AP1G2, WDR26, PRDX2, UPP1, SAMM50, REPS1, BOLA2, ACSS2, PHF3, CREB1, SKAP2, IRAG2, SBF1, PCCA, ZYX, UEVLD, CLINT1, MYO9B, VPS16, SNRPD2, THRB, MAPK1, CCDC6, JPT1, GLYR1, SSBP1, USF2, GSK3A, NFKB2, SRRT, RBPJ, SRP68, FMR1, SULT1A1, TRIM21, ARSB, PTGES2, TFG, NCBP2, SCYL2, ASAP1, RPN1, GAB2, PRDX3, NIBAN1, NMI, RHOG, MTAP, RPA1, EWSR1, DHRS9, PPP6R1, GMPPA, TIMM9, CRIP1, COTL1, RBP1, PML, TBL3, FCSK, RAB6A, POLR2G, RAB30, IGF2R, HEXA, OASL, API5, TLN1, TRRAP, DYSF, ATP5PO, FGD3, MFN1, UBE2K, HSDL2, ACAD9, NRM, STX7, PTPRE, DCAF1, ARFGEF1, ACAP2, PALLD, RTN4, CNNM4, ECPAS, CDC42, ABHD6, MYL9, PARP4, SRSF6, SARNP, FGL2, GALK1, ARPC5, SF3B2, WDR77, MCEE, EMG1, BACC1, ELAVL1, IRAK4, ARL3, SYMPK, QKI, POLR2B, EXOC8, VPS28, RAB34, SAFB2, TOR4A, HDGF, CASP3, FNBP1, PYGB, HACL2, TKT, VPS36, PGP, COPS8, VPS52, MATR3, HMOX2, GALT, HNRNPM, HNRNPC, RPL14, DNM2, RBM12, HVCN1, ACADM, SUGP1, EFR3A, HDAC3, CSF1R, AUP1, NCK1, DBR1, GALE, RAD50, RAB5B, SF3B3, PGAM5, CDV3, RALY, RAB5C, SAP18, ANXA1, SCRN3, CSRP1, TRAP1, ADPRH, CKAP4, PPIL4, CD14, PPP4C, RBBP4, ASCC1, CUL3, LMNB1, TREX1, MTOR, RFX5, SCPEP1, PRAM1, COPB1, SERPINB2, NRBP1, DRG1, DDX17, NUDT3, GFPT1, NCOR2, VPS29, FEN1, NDRG2, INF2, COPG1, LRCH4, NCF4, RBMX, VDR, MCTS1, DDX24, NDE1, ACAT1, PDXK, HNRNPF, PUM1, RNF20, CERS6, CSTF3, NTMT1, CWF19L1, NUDT9, SUMF2, LRCH3, WDR81, VPS4B, PANK4, ANXA3, NPC2, IRF5, NONO, CAVIN2, SF3B6, RFC4, NUP93, RRS1, ARL6IP5, NOP58, CBX3, UFD1, CUX1, ICAM1, GET4, CD226, LSM2, RAB3D, DAB2, RAC2, COG8, SF3A3, PEPD, C1QA, ELMO1, C1QB, HIP1, UQCR10, HNRNPL, CNPY2, DDX3X, NUFIP2, ACTN4, BUB3, EHD1, UBA1, PHF12, FABP4, RER1, NUP37, DCUN1D1, DDX42, CCDC88A, STOM, NAA16, UBE2M, MPC2, ARAP1, H1-10, AGL, FURIN, AIP, ARAF, RIPK2, PHKG2, CPSF3, THOC6, TCEA1, NELFB, XRN1, CLIC1, STAU1, DCPH1, CD2AP, SUMO2, ERI1, INPP5D, TMLHE, KIF2A, DHX30, PRKRA, SEC63, GTF2B, SPAST, EPG5, STK10, RWDD1, HMGN1, CLU, BEX3, IPO11, LDHA, NAA50, GOSR1, THOC2, DAPK1, PDCD11, IVD, NOP56, AMPD2, EEF1D, CCN6, ELOA, FHOD1, CPNE1, IGSF6, CAPZB, PDS5B, MTDH, IRF4, MEMO1, DHX38, CPT1C, TRIP12, NAIP, CCAR2, NOC2L, HDDC2, GBP1, WFS1, TNPO3, NR3C1, CIAO1, NAMPT, GDAP1, NUP62, RCN1, SIN3A, AP5Z1, ISG20, RAB1A, HADHB, OGT, RAB7A, KCMF1, PREX1, ALYREF, TRAPPC14, HPS6, NCLN, MSH6, AP1S1, CLCN7, CALR, TNPO1, WAS, CRYL1, IDI1, CD79B, TIMM13, PSMD6, ERAP1, GMFG, PFDN2, DOCK5, BAG6, GBP2, ATP5MK, HSPA9, ERAP2, TRIOBP, DNPH1, PTER, TTC4, NPC1, CREG1, AACS, IRGQ, PARVG, IST1, SCO2, VPS39, EMC6, CIRBP, MSRA, PSMD2, BTK, HDAC7, POLR2A, CD58, PEBP1, MSH2, MCU, MBOAT7, SGTA, NAGPA, AHCY, TRA2B, CELF2, JAK1, ROCK1, STK3, SRA1, NLRC4, CAND1, DIP2B, FDPS, NEK9, SYNE1, PLAUR, BOP1, CPVL, PGAM1, EHD4, PLCL2, PSMD3, PLIN1, DOK1, SPG21, MCM3AP, OPLAH, UPF2, GSTP1, HK1, UQCRQ, EEFSEC, ITPR2, SPCS1, SNX18, SNW1, SAR1B, RSU1, FAHD1, TYRP1, UBXN7, DBNL, LAMP1, CD1B, VASP, SYNJ1, RBM15, PRPF3, PYM1, SSH3, DPYD, SDHB, CUTC, PLOD1, RCC2, MAP3K20, ANO6, PDPR, IL16, HINT2, HNRNPU, PAFAH1B1, CCDC9, UFM1, GRHPR, STIP1, ISOC1, CSTF2, BLMH, GGA1, CDC16, LRP1, ABR, ACOT7, ISCU, WDR18, DHX8, LHPP, ACACA, HSPB1, STIM1, AKNA, TMX4, MCM5, PCNT, CDC73, ZEB2, TBL2, C1QC, TMED1, RP2, BECN1, MACF1, PPP6R2, DOK2, NFXL1, TMOD3, NUP88, RBM25, RNF40, GANAB, ATG9A, PLCB3, PLD3, GSTZ1, ANXA2, PRG2, NCEH1, RHOC, AAMP, RAB2A, DDX5, OSCAR, ARRB2, SNX27, EIF3D, EEF1B2, FES, PHF23, EMC1, DLD, SNTB1, XRCC4, SELENOO, PTCD3, EIF3B, OS9, TOP1, NRBF2, SYTL1, RDH14, GPAT3, DOK3, FCHO1, MCMBP, HEBP2, DDAH2, COX7C, SNX30, ROGDI, SYNC, SNRPD3, CDK12, VIPAS39, BCAT2, FCGR1A, NUMB, SF3A2, AIF1, RGL2, RTCA, TAF6, UBL7, ILF3, ARF6, GRSF1, PLCG2, TBXAS1, DOCK2, HMGB2, RAB35, PGK2, KAT7, GSKIP, CLIC4, CCNT1, DDOST, AAK1, CSN2, ITSN1, SP100, VAMP8, SEC13, GPAA1, GMIP, PPP1CA, RO60, ANXA6, HK2, SUPT4H1, WASF2, NT5C3A, TCF25, EEF1G, AIMP2, MIF, WDR46, SRRM1, FGR, NSUN2, CAAP1, RGS11, VDAC1, NMT1, PCBP2, U2SURP, PTMA, NRP1, ATP6V1D, NCOA7, TSN, RNF13, LMF2, CARM1, FKBP8, WDR91, SEPHS2, CBR1, RING1, SFPQ, XPO1, SON, RCOR1, EVI5, CPSF1, ANXA4, COX5B, PTPN2, CASP1, NEURL1, PSMD4, PPIG, GMPR2, PPID, TFAM, NDRG1, UBXN6, ECH1, PYGL, RAB12, PIMREG, STAG2, STAT2, TAF5, PPCS, ZNFX1, HDHD5, FAS, MCCC2, CD33, GNB1, SDSL, NOSIP, HINT1, ELOC, BCAR3, AP2A1, TIFAB, ABCD1, LAMP2, RHEB, COG1, SRRM2, RASA2, SHC1, GIGYF2, BIN2, NBN, ILKAP, ACAA1, SORBS3, HCFC1, NAA25, NAA10, PSME4, EVI2B, GBP4, SUPT5H, PSMD5, NUMA1, SSH1, SRC, TOM1, LACTB, TFCP2, LRRK2, FKBP2, G3BP1, SRSF2, SHPK, RAB21, NUCB2, ATP5MG, MBD2, NAA20, DNPEP, IKBKE, HBB, SRPRA, NUP85, SRSF7, APOBEC3H, STX18, SRSF9, GGT5, SDE2, EEF2, COX6C, SNF8, RHOF, PPIP5K2, MARK2, RTN1, NSF, PEA15, UQCRB, TBCE, SGTB, RHOA, PXK, TJAP1, TAPT1, ICAM3, ZW10, PSMD1, RPN2, NAGK, IAH1, CLIP2, ARF4, NUDT21, LIMA1, ABCF2, ATM, HGS, TAOK2, PSIP1, TRIO, CLCC1, MPRIP, NUP50, TRADD, CAPG, VAMP3, YLPM1, ITCH, EIF2A, CHD4, STAT1, NUCB1, VBP1, CHERP, TSC2, SRPK2, PDCD4, LMNA, TBCB, ARPC3, CNN2, MANF, RPRD2, ZMPSTE24, CLIC2, COASY, PIGT, QDPR, FABP5, VAT1, GPKOW, AKT2, DPM3, MAP2, MFAP1, FMNL1, IDH3G, PPBP, DDX46, IDH3B, TRAF3IP3, HCCS, SUPT6H, KPNB1, STK24, CRLF3, MTX1, NUDC, LRBA, ATG2B, G3BP2, BID, PRMT1, PLRG1, GP1BB
Column: 41598_2019_40773_MOESM1_ESM.xlsx-supplementary_data_1-Uniprot_name
Caption: a similar average mean fluorescence upregulation of 3.1-fold was observed following the treatment (Figure **S1**)  Supplementary Table S1

Paper: PMC6416353
